Paper: PMC8583995
Gene lists read by software from the paper's tables and supplementary files (Rummagene). Names were converted to human gene symbols, whatever the organism studied; row order is not kept.

Column: ijms-22-11773.nxml--Gene
Caption: In addition, mutations in CCDC22 molecular scaffolds are associated with X-linked recessive intellectual disability (**Table 1**)  List of sorting genes associated with neurological disordersCCDC22StrumpellinC16orf62VPS26CVPS35RAB7SWIPRAB11BCHMP2BCHMP4B
Genes (8): CHMP2B, VPS35, WASHC4, CCDC22, VPS26C, RAB11B, CHMP4B, VPS35L
